Gene lists read by software from the paper's tables and supplementary files (Rummagene). Names were converted to human gene symbols, whatever the organism studied; row order is not kept.

Genes (6): FOXO3, GAPDH, MCL1, S100A13, SIRT3, STAG1
Column: scdxxbyxb-55-2-279.nxml-表_2-Gene

Genes (10): CDKN1A, CDKN2A, FOXO3, GATA4, JUND, MCL1, NFKBIA, S100A13, SIRT3, STAG1
Column: scdxxbyxb-55-2-279.nxml-表_3-Gene

Paper: PMC11026895
